Paper: PMC9494848
Source: Rummagene, which extracts columns of genes from supplementary tables. Genes are given as human symbols even where the study used another organism, and not in the table's order.

Column: 12943_2022_1644_MOESM7_ESM.xlsx-Additional_File_7-Gene_refGene
Caption: FAT1, POLE and HOXD11 as reported in the cancer gene census [49] (Additional file **7**)  Additional file 7. Mutations in coding regions with functional significance: Functional impact was assessed using wANNOWAR [48]
Genes (107): AADAT ACOT1 ACR ADAM28 ADAM29 AMTN ANK3 ARL13B ATAD3B ATP1A3 ATP8B2 BCAT1 BRCA1 CARD10 CBX2 CCDC18 CDC42BPA CHPF2 COL6A6 COLQ CSMD1 CTHRC1 CYP11B1 DDX19A DDX47 DHX32 DKKL1 DONSON DSG3 DTWD2 FAM149A FASTKD1 FAT1 FAT2 FOXJ3 GABPB2 GATA1 GMPR2 GOLGA6A GOLGA6C GPBP1 GPR21 GYPA HBG1 HOXD11 HTR2C IQGAP1 KIAA1217 KRT86 L1TD1 LAMB4 LPAR4 MAP3K4 MED23 MEPE MGAT4C MRPS26 MST1 MTNR1A MUC12 MUC17 MUC20 MYH10 NACAD NAGPA NPFFR1 NSD2 NUTM2G OR4K5 PCDHA8 PGLYRP2 PHF12 PITRM1 PKHD1L1 POLE POM121 POTEF POTEH PPARG PRAMEF2 PTK2B PZP RDH10 RFPL1 RPL18 RYR3 SCTR SETX SIGLEC5 SLC27A4 SOBP STRC TDRD6 TFAP4 TIE1 TMEM171 TMEM190 TMPRSS15 TNFSF11 TSBP1 UNC80 USP17L10 USP34 XKRX ZNF571 ZNF687 ZNF814
